Paper: PMC12006902
Gene lists read by software from the paper's tables and supplementary files (Rummagene). Names were converted to human gene symbols, whatever the organism studied; row order is not kept.

Column: fgene-16-1524177.nxml-TABLE_2-Mutation
Genes (9): ASXL1 CEBPA DNMT3A IDH2 KIT NPM1 RUNX1 TET2 TP53
